Paper: PMC13528119
Source: Rummagene, which extracts columns of genes from supplementary tables. Genes are given as human symbols even where the study used another organism, and not in the table's order.

Column: v1.xml-Table_1-Symbol
Genes (29): PDE8B, ABCC1, KCNB1, BHMT2, CDK8, SCN5A, F12, SERPING1, LPA, CPS1, PDE8A, IGF1R, NTRK1, VEGFA, CALCRL, LAMC1, CXCL12, ENG, NOS3, KCNQ1, SLC22A6, PDE1A, RARB, ERBB2, ATP2A2, PRKAG2, CASR, FRK, CYP26A1

Column: IRNF_A_2721242_SM5730.xlsx-Table_S9-Table_S9_Genes_identified_by_conjFDR; IRNF_A_2721242_SM5730.xlsx-Table_S9-Unnamed_1
Genes (69): IGF1R, SLC22A6, CPS1, CALCRL, IGF2R, GMDS, VCAN, KCNB1, PDE8B, PLD1, PDE1A, PAK1, CXCL12, STK32A, MARK3, SLC25A13, ATP5F1B, PDE11A, KYAT3, SPTBN1, NOS3, RARB, CASQ2, ATP2A2, KNG1, HSPA4, HPN, PCCB, ALAD, ITPKA, PDE8A, SMG6, HINT1, TARS2, PLA2G6, ARG1, PHKG1, PKN2, BHMT2, ADK, PRKAG2, SCN5A, CYP26A1, LAMC1, SCLY, GPX1, CALB2, ALDH1L1, ABCC1, MED1, LPA, CASR, KCNQ1, SHBG, FST, PLCL1, GSS, ERBB2, HNF1A, CDK8, F12, FRK, CFL1, ENG, NFATC1, NTRK1, SIK2, VEGFA, SERPING1
